Paper: PMC7003654
Source: Rummagene, which extracts columns of genes from supplementary tables. Genes are given as human symbols even where the study used another organism, and not in the table's order.

Column: FBA2-2-90.nxml--Gene
Caption: proteins that are significantly differentially expressed in DT cells compared to parental cultures. Table **4**  Selected proteins upregulated in lapatinib DT H1975 lung cancer cells compared to the parental cellsCYP51A1YWHAHCPT1AMIC60SOAT1
Genes (5): DHCR24 DHCR7 HPRT1 LSS SREBF2
